Gene lists read by software from the paper's tables and supplementary files (Rummagene). Names were converted to human gene symbols, whatever the organism studied; row order is not kept.

Genes (1072): AAMP, ABCC1, ABCC3, ABCG2, ABR, ACE, ACIN1, ACLY, ACOX1, ACP3, ACSL1, ACTB, ACTBL2, ACTG1, ACTL6A, ACTN1, ACTN4, ADA, ADA2, ADAM10, ADAM15, ADAM17, ADAM8, ADAM9, ADAP1, ADCY7, ADD1, ADD3, ADI1, ADNP, ADRM1, ADSS2, AFDN, AGPAT3, AGTRAP, AHNAK, AHNAK2, AIFM2, AIMP1, AK1, AKAP10, AKAP12, AKAP5, AKR1A1, AKR1B1, AKT1, AKT2, ALDH3B1, ALDOA, ALOX15, ALOX15B, ALOX5, ANKRD13A, ANO10, ANO6, ANPEP, ANTXR2, ANXA1, ANXA13, ANXA3, ANXA4, ANXA7, AP2A1, AP2A2, AP2B1, AP2M1, AP2S1, APBB1IP, APH1B, APLP2, APOB, APOBR, APOC3, APOE, APOO, APP, ARAP1, ARAP3, ARF5, ARF6, ARFGAP2, ARFIP2, ARHGAP1, ARHGAP10, ARHGAP17, ARHGEF1, ARID2, ARPC2, ARRB1, ARRDC1, ARSA, ASAP1, ASPH, ASPSCR1, ATP11A, ATP1A1, ATP1B1, ATP1B3, ATP2B1, ATP2B3, ATP2B4, ATP5F1A, ATP5F1B, ATP5PO, ATP6AP2, ATP6V0A1, ATP6V0A2, ATP6V1A, ATP6V1B2, ATP6V1C1, ATP6V1H, ATP7A, ATP9B, ATXN10, B2M, BAG3, BAIAP2, BASP1, BCAR1, BCL10, BICD2, BLOC1S1, BLVRB, BSG, BST1, BST2, BTK, BTN3A2, BTN3A3, C1QBP, C1QC, C2CD5, C5AR1, C9orf72, CA2, CAD, CALR, CAMK2D, CAP1, CAPN1, CAPN2, CAPNS1, CARD9, CASP3, CAT, CBL, CBLB, CBR3, CCDC124, CCDC88A, CCL22, CCL24, CCRL2, CCT3, CD101, CD109, CD14, CD163, CD180, CD1B, CD1C, CD209, CD274, CD2AP, CD300A, CD300LF, CD33, CD36, CD38, CD4, CD40, CD44, CD47, CD48, CD53, CD58, CD59, CD63, CD68, CD74, CD81, CD82, CD83, CD84, CD86, CD9, CD99, CD99L2, CDC42, CDC42BPB, CDC42SE2, CDC50A, CDIPT, CDK13, CDK14, CDK17, CDV3, CES1, CFL1, CFL2, CHD1L, CHI3L1, CHID1, CHIT1, CHMP3, CHP1, CKAP4, CKLF, CLASP2, CLCN3, CLEC10A, CLEC5A, CLIC1, CLIC4, CLN3, CLNS1A, CLTA, CLTB, CLTC, CLU, CMTM6, CNNM4, CNOT1, CNOT12, CNP, COG3, COL1A1, COL1A2, COL2A1, COL6A1, COL6A2, COMT, COPA, COPB1, CORO1A, CORO1B, CPM, CPNE1, CPNE3, CPNE6, CPNE8, CPQ, CR1, CRELD2, CRK, CRLF3, CROCC, CRTAP, CRYL1, CSDE1, CSF2RA, CSK, CST3, CSTA, CSTB, CTBS, CTNNA1, CTNNB1, CTNND1, CTSB, CTSC, CTSD, CTSG, CTSH, CTSK, CTSL, CTSS, CTSZ, CTTN, CUL4B, CUL5, CXCR4, CYBA, CYBB, CYBRD1, CYTH1, CYTH4, DAB2, DAG1, DAGLB, DAPK1, DAPP1, DBN1, DBNL, DCUN1D3, DDB1, DDX23, DEF6, DENND4C, DGKA, DGKZ, DLG1, DMXL2, DNAJB4, DNAJC1, DNAJC5, DNM2, DOK3, DPP3, DPYSL3, DSP, DYNC1LI1, DYSF, ECM1, EEF2, EFR3A, EHBP1L1, EHD1, EHD4, EIF2A, EIF2B1, EIF5, ELMO1, ELOA, ENAH, ENG, ENO1, ENO2, ENO3, ENPP4, ENTPD1, EPB41, EPB41L1, EPB41L2, EPB41L3, EPN1, EPS15, EPS15L1, EPS8L2, ERAP1, ERBIN, ERLIN2, ESD, ESF1, ESYT1, ETNK1, EWSR1, EXOC1, EXOC2, EXOC4, EXOC6, EXOC7, EXOC8, EZR, F10, F11R, FABP3, FAM120A, FAS, FASN, FAT3, FAU, FCAR, FCER1G, FCGR2A, FCGR2B, FCGR2C, FCGRT, FCHO1, FCHO2, FEN1, FGR, FHL1, FLAD1, FLCN, FLNA, FLNB, FLOT1, FLOT2, FLVCR2, FMNL1, FN1, FNBP1, FPR1, FPR2, FUCA2, FYN, G3BP1, GAB2, GAPDH, GCA, GCC1, GGH, GGT5, GLG1, GLIPR1, GNA11, GNA12, GNA13, GNA15, GNAI2, GNAI3, GNAQ, GNAS, GNB1, GNB2, GNB4, GNG10, GNG5, GNL1, GNL3, GOLPH3, GOPC, GOT2, GPC4, GPD1L, GPHN, GPI, GRB2, GRK2, GRK6, GRN, GSK3B, GSN, GSTP1, GYPC, HCK, HDAC3, HDGF, HDLBP, HINT1, HLA-A, HLA-B, HLA-C, HLA-DPA1, HLA-DPB1, HLA-DRA, HLA-DRB1, HLA-DRB5, HLA-E, HLA-F, HLA-G, HM13, HMGB1, HMGB2, HMGCS1, HMOX1, HMOX2, HOMER2, HOMER3, HSD17B10, HSD17B7, HSD17B8, HSP90AA1, HSP90B1, HSPA5, HSPA8, HSPB1, HSPD1, HVCN1, HYCC1, ICAM1, ICAM3, IDE, IFI30, IFNGR1, IGF2R, IGFBP2, IGFLR1, IK, IL16, IL18, IL1RAP, IL1RN, IL2RG, ILK, INPP5K, INPPL1, IQGAP1, IRAK1, IRAK4, IRF2BPL, ITCH, ITGA2B, ITGA4, ITGA5, ITGA6, ITGAL, ITGAM, ITGAV, ITGAX, ITGB1, ITGB2, ITGB3, ITGB5, ITGB6, ITGB7, ITM2B, ITPR2, ITPRID2, ITPRIP, ITSN1, JAML, JMJD6, KARS1, KATNB1, KCNAB2, KCNN4, KDSR, KIF13B, KRAS, LAIR1, LAMP1, LAMP2, LAMTOR1, LANCL2, LAT2, LCP1, LGALS1, LGALS3, LGALS3BP, LGALS8, LIG4, LILRA3, LILRB1, LIMA1, LIMS1, LMAN2, LMBRD1, LNPEP, LPL, LPP, LPXN, LRBA, LRP1, LRPAP1, LRRC8A, LRRC8C, LRRFIP1, LRRK2, LSP1, LSR, LTB4R, LTF, LYN, LYZ, MACF1, MADD, MAGED2, MAGT1, MALT1, MANF, MAP2K1, MAP3K11, MAP4, MAP4K5, MAP7, MARCKS, MARCKSL1, MARK2, MARK3, MBP, MCMBP, MCOLN1, MCTS1, MDH1, MDH2, MECP2, MESD, METAP2, MGAM, MGLL, MGST2, MIB1, MICAL3, MICALL2, MIF, MLKL, MME, MMP14, MMP7, MMP8, MMP9, MOV10, MPHOSPH8, MPO, MRAS, MRC1, MRPL18, MRPL42, MSH6, MSMO1, MSN, MSR1, MTCL2, MTHFD2, MTM1, MTMR1, MTMR3, MYADM, MYD88, MYDGF, MYH9, MYO1B, MYO1C, MYO1G, MYO6, MYOF, NAE1, NAMPT, NAXE, NCK1, NCOA5, NCS1, NCSTN, NDRG1, NECAP1, NECAP2, NECTIN2, NEDD1, NENF, NEU1, NF2, NFAM1, NFX1, NHERF1, NIBAN1, NIBAN2, NIPA1, NISCH, NLN, NMT1, NOTCH2, NPC1L1, NRAS, NRP1, NRP2, NSF, NSFL1C, NUBP1, NUCB1, NUMB, NUP35, NVL, OAS3, OCRL, OGT, OLFM4, ORM1, OSBPL3, OSCAR, P2RX4, P4HB, PAFAH1B2, PAG1, PAK1, PAK1IP1, PAK2, PALLD, PANX1, PARK7, PARP14, PARVB, PARVG, PCDH8, PCYOX1, PDCD10, PDCD1LG2, PDIA6, PDS5A, PECAM1, PGM5, PHB1, PHKA2, PHKB, PHLDA3, PI4KA, PICALM, PIEZO1, PIGU, PIK3AP1, PIK3C2A, PIK3C2G, PIK3CA, PIK3CD, PIK3CG, PIK3R1, PILRA, PIP4K2A, PIP4K2B, PKD2, PKM, PKN1, PKN2, PLAU, PLAUR, PLCD1, PLCG1, PLCG2, PLEC, PLEKHA2, PLEKHO1, PLIN2, PLP2, PLPP3, PLSCR1, PLXNA1, PLXNC1, PLXND1, PMPCA, PNN, PODXL, PON2, POP1, POSTN, PPBP, PPFIBP1, PPFIBP2, PPIA, PPIP5K2, PPP1CA, PPP1R9B, PPP3CA, PPP3CB, PPP3R1, PPP4C, PPP6R3, PPT1, PRCP, PRDX1, PRDX4, PRDX5, PRDX6, PREX1, PRKACA, PRKACB, PRKAG2, PRKAR1A, PRKAR2A, PRKAR2B, PRKCA, PRKCB, PRKCD, PRMT1, PRNP, PRTN3, PSAP, PSD4, PSEN1, PSEN2, PSMA4, PTEN, PTGDS, PTK2B, PTP4A2, PTPN12, PTPN2, PTPRA, PTPRC, PTPRE, PTPRJ, PTPRO, PTX3, PVR, PXK, PXN, PYGL, QSOX1, RAB11A, RAB11FIP1, RAB11FIP4, RAB13, RAB14, RAB18, RAB22A, RAB23, RAB28, RAB29, RAB33A, RAB35, RAB38, RAB3A, RAB3D, RAB3GAP2, RAB43, RAB44, RAB4B, RAB5A, RAB5B, RAB5C, RAB6A, RAB8A, RAB8B, RAB9A, RABEPK, RAC2, RAF1, RALA, RALGAPA2, RAP1A, RAP1B, RAP2A, RAP2C, RAPGEF6, RAPH1, RASGRF1, RASGRP2, RBMX, RBP4, RBSN, RDX, REPS1, RETN, RFTN1, RGS10, RGS19, RHBDF2, RHEB, RHOA, RHOC, RHOF, RHOG, RHOQ, RHOT1, RHOT2, RIC8A, RILPL1, RIPK3, RNASE3, RNASET2, RNPEP, ROCK1, ROCK2, RP2, RPSA, RRAD, RRAS, RRP8, RTN3, RTN4, S100A11, S100A13, S100A4, S100A8, S100A9, S1PR2, SAMHD1, SCARB1, SCARF1, SCFD1, SCRIB, SDC2, SDCBP, SDF2, SDF4, SELENOK, SELENOS, SELPLG, SEMA7A, SEPHS1, SERBP1, SERINC1, SERPINA1, SERPINA3, SERPINB1, SERPINB10, SERPINB2, SERPINB6, SERPINB8, SERPINB9, SERPINH1, SFN, SH2B2, SH3BGRL, SH3GL1, SH3KBP1, SHC1, SIAE, SIGLEC1, SIGLEC10, SIL1, SIPA1, SIRPA, SIRPB1, SIRT2, SKAP2, SLC11A1, SLC12A6, SLC12A7, SLC12A9, SLC16A1, SLC16A10, SLC16A3, SLC17A5, SLC1A3, SLC1A4, SLC1A5, SLC20A1, SLC20A2, SLC26A11, SLC26A6, SLC27A1, SLC27A4, SLC28A3, SLC29A1, SLC2A5, SLC2A6, SLC30A1, SLC31A1, SLC36A1, SLC38A2, SLC3A2, SLC44A1, SLC44A2, SLC4A1AP, SLC4A2, SLC4A7, SLC5A3, SLC67A1, SLC6A12, SLC6A6, SLC7A5, SLC7A7, SLC7A8, SLC8A1, SLC9A1, SLC9A6, SLCO2B1, SLMAP, SMAD2, SMAP1, SMARCA4, SNAP23, SNAP29, SNCA, SNF8, SNTB1, SNX4, SNX9, SOD1, SORBS1, SORD, SORL1, SORT1, SP3, SPARC, SPART, SPG11, SPINT1, SPIRE1, SPN, SPP1, SPTBN1, SRA1, SRC, SRGAP2, SRP72, SRPK1, ST14, STAG2, STAMBP, STAT2, STAT3, STAU1, STIM1, STIM2, STING1, STK10, STOM, STRAP, STRN3, STUB1, STX11, STX2, STX3, STX4, STX6, STX7, STXBP1, STXBP2, STXBP3, SUCLG1, SUCLG2, SVIL, SVIP, SWAP70, SYK, SYMPK, TAB2, TACSTD2, TAOK3, TAPBPL, TAX1BP3, TBC1D10A, TBC1D10B, TBC1D10C, TCIRG1, TES, TF, TFRC, TGFB1, TGFBI, TGFBR1, TGOLN2, THBD, THBS1, THBS4, THEM4, TIMP2, TIMP3, TJAP1, TJP2, TLE3, TLN1, TLN2, TLR2, TMED1, TMED10, TNFAIP2, TNFRSF10A, TNFRSF1B, TNS3, TPCN1, TPCN2, TPI1, TPT1, TRAF6, TREM2, TRIM4, TRIP6, TRPV2, TSC1, TSG101, TSPAN14, TST, TTYH2, TTYH3, TYROBP, UAP1L1, UBAC1, UBE2A, UBL3, UBQLN1, UBQLN2, UBR2, USP14, USP4, UTRN, UTS2, VAMP2, VAMP5, VAMP7, VAMP8, VAPA, VASP, VAV1, VAV2, VCAM1, VCL, VDAC1, VIM, VMP1, VNN2, VPS28, VPS37B, VPS4A, WASHC2C, WNK1, XPC, XPO6, XRCC5, XRN1, YARS1, YIPF3, YIPF4, YWHAH, YWHAZ, ZDHHC20, ZDHHC5, ZNF185, ZNRF2, ZYX
Column: KONI_A_2300882_SM7883.xlsx-CAF-MDSC_vs_M2-Unnamed_2
Caption: Supplementary Table 1 Proteome.xlsx  Click here for additional data file

Genes (141): A2M, ACAA2, AFP, AHCY, AHCYL2, ALDOA, ANXA1, ANXA5, APOB, APOE, ARHGDIB, ARPC4, ART4, ASAH1, BCS1L, CA2, CALR, CAP1, CAPG, CAPZA1, CAT, CDH13, CELSR1, CHI3L1, CNTN1, COL12A1, COL18A1, COL1A2, CSTB, CTSD, CTSS, CTSZ, CYCS, DLD, DPYS, DPYSL2, EEF2, EFHD2, EIF3D, ENO1, ENPP2, ESR1, F10, FABP1, FAP, FBP1, FBP2, FBXL19, FLNA, FN1, FTH1, FTL, G6PD, GAPDH, GDI2, GLIPR2, GM2A, GNS, GPI, GPNMB, GRN, GSR, H4C1, HEXA, HSD17B4, HSP90AA1, HSPA5, HSPA8, HYOU1, LAMA1, LAMB1, LAMC1, LAP3, LCP1, LDHA, LDHB, LGALS3, LRP1, LYZ, MANF, MASP1, MDH1, MMP9, MSN, MYH9, NEO1, NPM1, P4HB, PEBP1, PFN1, PKM, PLEK, PLXDC2, PPIB, PPM1G, PRSS3, PSMA1, PSMA2, PSMA3, PSMA4, PSMA5, PSMA6, PSMA7, PSMB1, PSMB3, PSMB4, PSMB8, PSMB9, PTMA, RALGAPA1, RBP4, RGN, S100A11, S100A6, S100A8, S100A9, SERPINB1, SERPINC1, SH3BGRL3, SOD1, SPP1, TF, TFRC, TGM2, TIMP1, TIMP2, TKT, TNF, TPI1, TPM3, TXN, TXNRD1, VCP, VIM, VNN2, WARS1, WASF2, WDR1, YBX1, YWHAG, ZNF560
Column: KONI_A_2300882_SM7881.xlsx-Sheet1-Unnamed_2
Caption: Supplementary Table 2 Extracellular Vesicle.xlsx  Click here for additional data file

Paper: PMC10773711 (part 2 of 2)
